Gene lists read by software from the paper's tables and supplementary files (Rummagene). Names were converted to human gene symbols, whatever the organism studied; row order is not kept.

Genes (7): COMT CYP17A1 CYP1A1 CYP1A2 CYP1B1 ESR2 GSTP1
Column: appendixD.xlsx-Appendix_D-Gene

Genes (7): COMT CYP17A1 CYP19A1 CYP1A2 ESR2 GSTP1 SULT1A1
Column: supplementary_materials2.xlsx-Sheet1-Gene

Paper: PMC12558086
